Paper: PMC12861967
Source: Rummagene, which extracts columns of genes from supplementary tables. Genes are given as human symbols even where the study used another organism, and not in the table's order.

Column: main.nxml--Antigen; mmc2.docx-1-Name; mmc4.pdf-6-Antigen
Genes (13): CCR7 CD14 CD19 CD274 CD4 CD44 CD80 CD86 CD8A CTLA4 FOXP3 ICOS TIGIT
